Paper: PMC9822106 (part 41 of 178)
Source: Rummagene, which extracts columns of genes from supplementary tables. Genes are given as human symbols even where the study used another organism, and not in the table's order.

Column: pcbi.1010761.s009.xlsx-Endo_GEMs-V4542
Genes (27): SNAP47, MPP1, SPIB, CADM1, PABIR3, PABIR2, SPATA20, COG1, ABHD15, GPR18, CFP, ZMYM3, H4C3, ZNF484, PURB, ZNF615, CLN3, C3orf62, PYGO2, PIK3C2B, MAGT1, FAM219B, MGST1, BPGM, CSNK2A2, ZNF16, GALNT10

Column: pcbi.1010761.s009.xlsx-Endo_GEMs-V4543
Genes (23): RMDN2, PRG4, MED23, LIPT1, INKA2, KDM4C, PLCE1, PELI3, CCDC159, PROSER1, H2AZ1, ZNF182, TRERF1, STAT5A, GALNT2, NPL, FBXL20, ITPR1, PDGFD, PACSIN1, PPP2R5A, GATAD2B, ARMCX4

Column: pcbi.1010761.s009.xlsx-Endo_GEMs-V4544
Genes (26): ALOX5, ZNF236, IFIT1, UVRAG, FBXO32, PLXDC1, NPIPB15, NELL2, ABHD14A, APLNR, FAM199X, PHAF1, HIC2, SMKR1, QTGAL, SHLD1, SLC17A5, MCAM, NDRG2, ZNF44, TMEM131L, ITFG1, PILRA, FGFBP1, PRR4, PPP1R15B

Column: pcbi.1010761.s009.xlsx-Endo_GEMs-V4545
Genes (24): ADGRG3, BPGM, ABCA7, PGF, GDPD1, VPS53, SIT1, TMEM45A, LYPD3, PPP3R1, HELZ, ZNF813, FCHO1, GBP5, PAFAH2, TYK2, EPG5, FBXO33, SPRR3, REXO1, ZNF75D, SUMO4, DLL4, GTPBP10

Column: pcbi.1010761.s009.xlsx-Endo_GEMs-V4546
Genes (27): TDRD7, ADAMTS1, PKIB, ARHGEF15, ZNF736, SPOPL, MEX3C, ABCB7, ZBTB39, ADAMTS4, DGKH, ZNF518B, PRKCD, PMCH, ZNF257, AP5B1, ZNF263, LYRM9, ATXN1, POLD4, CMTM8, SFI1, FBLN1, PYGO2, ZNF652, HCFC2, MTFP1

Column: pcbi.1010761.s009.xlsx-Endo_GEMs-V4547
Genes (27): SERP2, COL6A1, RAB39B, ATP6V0A1, HOXB4, GPR132, SLC25A24, CSGALNACT2, SERPINE2, WRN, APOL1, GALNT11, ARHGAP19, ATP2B1, GSR, ZNF569, TRUB1, KBTBD7, GGA2, JAK2, GCNT2, SLC4A8, ZNG1B, ZBTB21, BEX2, EGFL7, TTC38

Column: pcbi.1010761.s009.xlsx-Endo_GEMs-V4548
Genes (23): YJU2B, CDC42EP3, ADIRF, CARF, COL4A1, ANPEP, ERO1B, ZNF790, RAB21, ZNF548, SETD4, ANKRD35, KDM4C, SESN1, DNAAF2, TUBE1, PIK3R3, ZNF597, ELN, FBLN5, RXRA, NEK7, SNAI1

Column: pcbi.1010761.s009.xlsx-Endo_GEMs-V4549
Genes (19): NR2F2, FAM162B, SLC25A42, BCL6, INKA2, CLDN4, DRAM1, PKIB, MAP4K2, ZNF431, SPON1, ZNF764, RGS14, NAIP, ATP1B1, ZNF121, RNASE2, ST8SIA4, RNF24

Column: pcbi.1010761.s009.xlsx-Endo_GEMs-V4550
Genes (27): KDM1B, C12orf60, THBS1, ORC4, PLPP1, DCLRE1C, XYLT1, FHOD1, PUS10, SAMD4B, ZNF780B, CEP85L, KIF19, PNPLA2, MEOX1, YJEFN3, ATP13A2, GNA13, LRBA, KAT2B, SIRT1, ZNF761, PTX3, C6orf132, KLHL18, DENND2C, RAD1

Column: pcbi.1010761.s009.xlsx-Endo_GEMs-V4551
Genes (27): RPS6KA3, INPP5F, CYP1B1, THAP6, GSTM3, LHPP, TSHZ3, KRT13, THRA, GIMAP5, PPP1R9B, MRPL53, JARID2, GABARAPL1, SETX, GDAP2, ZNF527, UGDH, SWT1, CSTF2T, KIAA1143, TTL, RELN, BCAT1, SLC35E2B, ABHD10, AP4S1

Column: pcbi.1010761.s009.xlsx-Endo_GEMs-V4552
Genes (23): DNAJC13, H2BC15, ZNF615, ARMCX5, TRAPPC9, IGF2R, ZNF75D, MCM9, TAB2, ZNF740, CITED2, DDHD2, STAMBPL1, FN1, PEX1, ATXN7L1, KRI1, DSG3, HIVEP2, EAF2, ZNF567, ACSL4, FOXN2

Column: pcbi.1010761.s009.xlsx-Endo_GEMs-V4553
Genes (23): RIMKLB, USF3, SMURF2, SLC30A1, CEP295, PACSIN1, EXOC3, TSPAN1, MAD2L1, CD40LG, SFN, ZNF419, KYNU, COG3, RPTOR, RAB11FIP1, MMP2, DSC2, HAVCR2, ARFGEF1, OSBPL5, TP53INP2, BCL2A1

Column: pcbi.1010761.s009.xlsx-Endo_GEMs-V4554
Genes (25): LYRM9, SPNS3, RRAS2, SETDB2, NR1D2, ERCC6L2, SMCO4, HIF1AN, LRCH3, DCAF15, ZIK1, DDX51, CCDC136, CXCL14, HEXIM1, PLXDC1, FBXL5, EDNRB, ARMC5, SPINT2, ACSL4, USP19, STAT6, SGSM3, TRMT1

Column: pcbi.1010761.s009.xlsx-Endo_GEMs-V4555
Genes (26): ERCC6, RANBP10, NUAK1, TMEM106A, BORCS6, FBXO41, PHF12, PDE6B, TFF3, PILRA, PLXNB2, COL5A1, ETFDH, CEP57, GBP3, ZC3H12D, RAB30, PTCD3, G2E3, GBP1, RMND5A, ADAM19, CHIC1, APOL1, ZNF277, TMEM120B

Column: pcbi.1010761.s009.xlsx-Endo_GEMs-V4556
Genes (22): CXCL16, KAT6B, GLIPR2, MTG1, ZNF544, PCNA, CABLES2, ADAP2, TANGO6, ZNF808, DSC3, TOGARAM1, SDC4, ABCA4, ERCC6L2, JDP2, TMSB15B, SDC1, C19orf47, CHD8, AKR1C3, LRRC37A2

Column: pcbi.1010761.s009.xlsx-Endo_GEMs-V4557
Genes (24): FAM78A, PDK4, HOPX, SERINC2, ARNT, PCOLCE, GPD1L, NUP58, CDK19, MYOM2, ZNF280D, ZNF324, CLCN7, ATP11A, UBE2W, TMEM143, GIMAP6, VPS13D, RAD1, YY2, CDK6, CABLES2, GALT, ITGA10

Column: pcbi.1010761.s009.xlsx-Endo_GEMs-V4558
Genes (25): ZFYVE26, MMP12, KIF13B, MYL5, ZNF586, NACA2, AP3M1, LGALS7, C1QTNF3, ZNF467, NKG7, NBPF19, EDN1, DENND5A, FCHO1, PIP5K1B, CHMP7, NRG1, EPB41, SLC25A38, ZNF426, MB, ZNF707, TMEM192, VPS13C

Column: pcbi.1010761.s009.xlsx-Endo_GEMs-V4559
Genes (25): SCPEP1, SCX, PTGER4, ATG9A, PHF12, RPL7, H3-5, RANBP10, XYLT2, C1R, USP6, RESF1, CCDC71L, KDM6A, DYRK1A, PYGO2, MAP3K7CL, HBB, C1QTNF3, CAMK1, TMED5, CARNMT1, CHST15, FOXJ3, RPUSD2

Column: pcbi.1010761.s009.xlsx-Endo_GEMs-V4560
Genes (26): LMTK1, SLC38A10, IL1R1, IL23A, KYAT1, RNF125, MAP3K14, PRSS8, PPP6R2, NAP1L2, PAQR3, EEIG1, POC1B, GDAP2, H4C3, ANKMY1, CYGB, GCC1, ZNF518B, PTBP2, RBM12B, C5orf22, CARNMT1, CCDC3, ACP5, FXYD1

Column: pcbi.1010761.s009.xlsx-Endo_GEMs-V4561
Genes (23): EPM2AIP1, KLHL26, SEC23IP, GCNT1, IL12RB1, AOPEP, CXCL8, ARRDC4, ASB7, HK2, DHX37, ULK4, TPP2, IDE, NBR1, FAM24B, CDKN3, HSF4, KLK6, CRADD, EHBP1L1, RASD1, WFDC2

Column: pcbi.1010761.s009.xlsx-Endo_GEMs-V4562
Genes (24): MAP4K2, HIP1R, ERCC6, KLK10, MARK2, PAXBP1, SERPINA1, FAM184A, SIDT2, PPIL2, A2M, KCNMA1, DHX40, PARP15, DUOXA2, ZNF26, ME2, NBPF3, WRN, GAN, FAM13B, MBD6, WAPL, TNFAIP2

Column: pcbi.1010761.s009.xlsx-Endo_GEMs-V4563
Genes (25): DTX3L, SC5D, SLC7A6OS, ESM1, NCOA3, LAIR1, ZHX2, ZNF395, GCLM, CLDN15, NIBAN1, LILRA4, STAU2, ST3GAL2, WARS1, NEIL1, COX7A1, RCN3, WDR54, MRTFB, RAD17, TTYH3, CDKN2C, KAT7, H2AC6

Column: pcbi.1010761.s009.xlsx-Endo_GEMs-V4564
Genes (25): MBTD1, ADAMTS2, STK11, HDAC10, DCUN1D1, MAP3K10, RCHY1, TBC1D31, RGS5, IDE, KLHL36, ZNF43, HRH2, KIF22, CXCL12, COLGALT2, CCDC88B, ZNF282, ADGRF1, FGF7, VCAN, ARHGAP19, HPSE, DSP, KRT18

Column: pcbi.1010761.s009.xlsx-Endo_GEMs-V4565
Genes (21): SULT2B1, P4HA2, IRAG1, CST1, BLOC1S3, STAG1, TRIM58, ATE1, RFX5, SLK, LY6G5C, TNFRSF9, PACSIN1, SLC16A4, CAAP1, ZNF514, SBSN, C1QB, DLG4, TENT2, DMKN

Column: pcbi.1010761.s009.xlsx-Endo_GEMs-V4566
Genes (22): PEX1, MTREX, CBFA2T3, TIRAP, QTMAN, VHL, PPM1N, ABI3BP, CGAS, FCHSD2, KCNK5, NUP50, ST8SIA1, ERCC5, KLHL15, HOXB3, ARMCX5, STARD9, COL5A3, TMPRSS11D, IQCB1, SETD1B

Column: pcbi.1010761.s009.xlsx-Endo_GEMs-V4567
Genes (26): SCRN2, COG2, FAM219B, CARD11, CSTA, RNF144B, GTF3C1, FOXK2, TBC1D24, CPVL, ANGEL2, SRD5A3, DMXL1, CPQ, ZNF526, SUMO4, GDPD1, TLR5, ETV3, TINAGL1, ZNF586, DIDO1, LRRC8C, POGLUT1, UIMC1, SLC5A3

Column: pcbi.1010761.s009.xlsx-Endo_GEMs-V4568
Genes (23): ZHX2, PIEZO1, CNOT4, ZNF276, PLEKHO2, TUBGCP4, NCKAP5L, ZNF264, H2BC5, HAVCR2, THBD, SNX18, C5orf63, R3HDM2, KCNK6, TAF4, GALNT7, RABL2A, MAGEH1, ZNF549, DHFR2, DCAF8, MPRIP

Column: pcbi.1010761.s009.xlsx-Endo_GEMs-V4569
Genes (23): GBA2, CGAS, CLASP2, LRIF1, ZFP14, CCDC136, CMKLR1, PIEZO1, SULT1A1, ZKSCAN2, GFOD1, C21orf91, CHUK, CFB, ITGAM, PIGB, CD52, ITGAE, CDK13, ENC1, CTLA4, KIF13B, NAIF1

Column: pcbi.1010761.s009.xlsx-Endo_GEMs-V4570
Genes (25): CPSF2, DSP, CACNA2D4, NKRF, ZNF549, BICRAL, GATAD2B, TBC1D10B, KIF13B, MTF1, ANKRD13A, SHISA2, IRGQ, FAM117B, HEG1, PTCH1, FICD, MZF1, RCOR3, MTERF1, OBI1, GRAMD4, EPHA4, LRP1, SLC51A

Column: pcbi.1010761.s009.xlsx-Endo_GEMs-V4571
Genes (24): SMIM14, BCL9L, TNRC6A, ATP1B3, ZNF331, PDZD8, COL4A1, MAP3K5, SLC25A30, CEP250, PKIB, STRADB, SMPDL3A, C12orf75, MICAL2, CYB561D1, ATP1B1, PIM2, GSTM3, GABARAP, RPRD2, MYEF2, HSPA1L, PCMTD2

Column: pcbi.1010761.s009.xlsx-Endo_GEMs-V4572
Genes (27): FAM8A1, SBF2, STAT6, SOBP, STRADA, B3GNT7, ADGRF1, NADK, HERC3, AQP1, JDP2, PRKAR2B, KIF22, COL11A1, C19orf33, GPR137B, FGR, RARRES1, PRMT2IP, HDAC9, GLCCI1, SUGP2, TAMALIN, TGFBRAP1, MEMO1, RNF41, TMEM144

Column: pcbi.1010761.s009.xlsx-Endo_GEMs-V4573
Genes (25): PRMT2IP, TLK1, EXOC2, H1-3, SPINT1, HYPK, JUNB, IDO1, DIAPH2, NAPB, UBLCP1, MAP3K8, KRT5, LGALS3BP, CD7, TAPBPL, CLSTN3, MDM4, RAB33A, BRWD3, FOXP4, KAT7, HPS4, PRR5L, MASP1

Column: pcbi.1010761.s009.xlsx-Endo_GEMs-V4574
Genes (21): LYST, ZNF528, ALS2, TIGD1, IL7R, LPCAT2, CPM, FAM193B, CREB5, RPAP1, CDH6, S100A9, LDLRAP1, BTN3A3, CNOT11, CD160, FOXN2, CDYL2, HELB, TSLIG3B, TMEM106A

Column: pcbi.1010761.s009.xlsx-Endo_GEMs-V4575
Genes (23): FGD2, THAP5, SLC33A1, CEACAM1, BCL6, LRRC69, IL11, DIPK2B, LILRB1, HRH2, ANKRD37, HSPA6, CARNMT1, JAK3, NEMP2, FBXW4, CRCP, RBP7, IFIT5, SGMS1, DHRS1, CCL4, PAQR6

Column: pcbi.1010761.s009.xlsx-Endo_GEMs-V4576
Genes (27): SF3A1, EXOC2, POLI, ZHX3, PYGL, NR2F1, CIART, KDM5C, RIC8B, RPL23A, CXCL3, XPO4, TIAM1, FAM167B, ZSCAN16, TANGO2, CLEC14A, TMEM176A, XCL1, PARP16, LAMB3, PAN3, ZNF8, QPCT, CFD, MPV17L, ANKAR

Column: pcbi.1010761.s009.xlsx-Endo_GEMs-V4577
Genes (23): MED13, EPG5, PPP1R14B, PPP1R3D, JUNB, CD8B, EPHA1, POC5, DENND2C, KANSL1L, INTS8, SPEN, IKZF4, PARP4, ARK2C, HSPBAP1, ZNF669, CPLX1, TTC39B, CCDC80, LIPE, TBKBP1, GRAMD1B

Column: pcbi.1010761.s009.xlsx-Endo_GEMs-V4578
Genes (27): TMEM244, LINS1, ZNF335, COL5A3, NCOR2, RXRA, POLR2M, FCHSD1, UBN2, LYNX1, ZBTB35, CCRL2, TTC21B, GADD45B, RELCH, DEFB1, SLC25A42, ZNF257, BRWD3, GABRP, RIMKLB, SYNPO2, EGLN1, FMO5, SMCHD1, RNASE1, PLEKHH2

Column: pcbi.1010761.s009.xlsx-Endo_GEMs-V4579
Genes (24): PFKFB4, CNOT11, LAIR2, BBS9, ADAMTS9, ANGPTL4, SH2B3, PALM, PXK, TP53INP2, TUBGCP2, GATA2, PDIK1L, NUDCD3, SNX30, AKTIP, KIZ, PPP1R3B, RUNX3, DLC1, WAPL, ACRBP, HMBOX1, KBTBD11

Column: pcbi.1010761.s009.xlsx-Endo_GEMs-V4580
Genes (25): SNAP47, CALML3, CCDC146, MFHAS1, TTC7A, MAGT1, GPRASP1, FAM24B, TREM2, SKI, CYB561D1, TIPE2, COL7A1, RAPGEF2, TMPRSS2, ARHGAP24, TRIM39, RP2, PGBD4, CLDN15, ZNF585B, GBP1, WDSUB1, STYX, CLIC5

Column: pcbi.1010761.s009.xlsx-Endo_GEMs-V4581
Genes (28): ANKZF1, CFL2, GSE1, COL13A1, ABCA5, RMND5A, ATP5MGL, CST7, MZF1, ZFP14, ZNF540, CPT1A, CCDC32, SH2D3A, FHIT, SGPP1, CD101, RNF168, CYP4V2, CCL18, ADHFE1, NQO1, ZNF160, EPS15L1, P2RY11, CHST2, RRP12, GPRIN3

Column: pcbi.1010761.s009.xlsx-Endo_GEMs-V4582
Genes (23): KIAA1958, CCDC57, PABIR3, PRKCD, SLA, RPS6KB1, STAM2, MAP3K14, ARHGEF9, APOBEC3C, PI4KA, DUSP5, ZNF813, POM121C, ZDHHC1, SERF1A, HMBOX1, COL7A1, ZNG1B, ZBTB14, IL21R, ERMAP, ZCCHC7

Column: pcbi.1010761.s009.xlsx-Endo_GEMs-V4583
Genes (25): TLR4, C11orf96, IKZF4, IRS2, PPM1D, DTNBP1, SLC16A10, LRRC58, ZNF506, USF3, CLOCK, PHF3, STXBP2, IFFO1, ITM2C, PCED1B, EVI5, XPO6, TFPI2, ZNF48, FAM174B, C1orf174, CXCL1, PTPRS, RRN3

Column: pcbi.1010761.s009.xlsx-Endo_GEMs-V4584
Genes (24): CD2, SYNC, BIRC3, MCPH1, GIMAP5, IQCB1, TNFRSF9, RPA4, DYSF, ZNF516, GABRP, MOB1B, DAPK1, DDI2, SLAMF1, TRIM59, ACSS1, LTC4S, SWSAP1, KCTD2, ZNF319, RGS16, XKR8, ZDHHC17

Column: pcbi.1010761.s009.xlsx-Endo_GEMs-V4585
Genes (24): ATG9A, PHF8, CEMIP2, ZNF136, C2CD5, ELMO2, PDLIM4, TLR4, PRKACB, BACE2, SLC2A1, TUBE1, AP2B1, CDKN2D, GCNT4, HCK, ASPN, CNST, ETV6, CD1E, SGPP1, DGKQ, ITGA1, ZNF92

Column: pcbi.1010761.s009.xlsx-Endo_GEMs-V4586
Genes (26): DOK3, SULT1A3, RPRD1A, HK2, ZNF500, TTBK2, PPM1N, SHROOM4, SH2D3C, XKR8, GATAD2A, MINDY1, AMY2B, ZNF544, SPRR2D, RFX3, CCL28, BCL2L11, LIG4, RNF14, SLAMF7, HSPB8, TNFAIP3, DNAAF9, ZBTB14, SETDB2

Column: pcbi.1010761.s009.xlsx-Endo_GEMs-V4587
Genes (26): POFUT2, TNFSF12, ABHD13, SAMD1, FXYD1, MED17, MIOS, SLC26A2, POLI, PGAP3, GNG4, C20orf204, CCDC91, BIRC5, TUBB2B, TMEM164, CXCL8, TRIB3, TDRD3, CLMN, BORCS6, CXCL3, CCDC152, MMP12, ST3GAL6, FBXO9

Column: pcbi.1010761.s009.xlsx-Endo_GEMs-V4588
Genes (23): ADA, RNF141, KLHL20, LILRB1, FAM117B, TSHZ3, ZDHHC21, MYLK, ATAD2B, TCIM, GCNT2, RELN, MED1, WDR37, CRYAB, EID3, SIRAL2, ARHGEF11, RREB1, NPPC, SERPINB5, PTTG1, RFTN1

Column: pcbi.1010761.s009.xlsx-Endo_GEMs-V4589
Genes (22): ZNF836, FRMD3, SERPINA1, SPATA20, TRPM2, VCAM1, SEC24B, PARP16, MMP10, NLRX1, PLAT, UBE2V1, BNC2, OSGIN2, KRT15, RLF, XPO4, TRIM41, BMF, COL9A3, COXFA4L2, IL1R2

Column: pcbi.1010761.s009.xlsx-Endo_GEMs-V4590
Genes (21): PIGN, ITPR2, ANTXR2, CDC14A, AARSD1, CCDC142, CCL4, RCBTB2, MIEF1, YBX3, MT1M, ISLR, TOGARAM1, EMB, ZNF143, ZNF480, EIF2AK3, GNG7, PPP6R3, MT1X, ESYT2

Column: pcbi.1010761.s009.xlsx-Endo_GEMs-V4591
Genes (26): INO80D, ZNF589, CENPL, SPMIP4, KRT4, TRMT13, KBTBD2, FAM3D, EXTL3, MLLT3, PRKX, CUL9, FANK1, DIS3, PFKFB3, GNGT2, GPS2, PHACTR1, TCN2, PLB1, ENTPD4, ZNF282, TMEM154, TMEM164, TMTC1, PCED1B

Column: pcbi.1010761.s009.xlsx-Endo_GEMs-V4592
Genes (23): NFAM1, CLEC16A, LTB, ZNF263, MARF1, TNFRSF1B, TRPV2, ACSS2, ZNF441, ZNF117, CMTM4, SCYL2, METTL22, TTF1, PANK4, CCL20, LILRA2, RASSF7, COL7A1, CHST2, NBPF20, CCDC97, CD96

Column: pcbi.1010761.s009.xlsx-Endo_GEMs-V4593
Genes (23): RASGEF1B, HDDC3, APOC1, NOSTRIN, BCAT1, IL13RA1, ZNF75D, DENND1A, TFE3, CCDC191, COL1A2, DMKN, TSHZ3, DNAJC16, MMGT1, LAMA4, CEP128, ZNF652, NINL, LHPP, IKZF4, BMP2K, FRAT1

Column: pcbi.1010761.s009.xlsx-Endo_GEMs-V4594
Genes (25): SLC6A16, SYT11, PIP4P2, CRTC1, DMTF1, ZNF280C, KLHL25, CHRNB1, SLC35E2B, RBP5, MEPCE, TMEM182, PGAP1, WHAMM, BCL2L11, LUM, CEMIP2, AKNA, IRAK4, SLC16A11, MIOS, TOX2, PDZK1IP1, CPNE7, H1-4

Column: pcbi.1010761.s009.xlsx-Endo_GEMs-V4595
Genes (22): ADGRE2, FASLG, NR2C1, CNBD2, TRAPPC2, SHTN1, TLR5, R3HDM2, RNF111, AP4E1, OTUD3, H2BC15, LAIR1, GATAD2B, ITGB2, TNKS, GPHRB, RIPK2, SPIN4, PTER, INPPL1, TIPE2

Column: pcbi.1010761.s009.xlsx-Endo_GEMs-V4596
Genes (25): GTSF1, ZNF77, PRDM15, TMEM131L, ZNF799, YJU2B, GDF10, AMT, CCDC191, CAPN12, GPNMB, ADGRG3, THAP1, CLEC11A, BLK, NCCRP1, ARHGAP26, RUNX1, ABI3BP, CLEC2D, VPS9D1, EIF2AK3, KLHL3, PPP1R3B, ASB7

Column: pcbi.1010761.s009.xlsx-Endo_GEMs-V4597
Genes (28): TRMO, JAZF1, CD24, IGFLR1, PWWP2A, IER5L, APBB3, ATXN2L, SULT1A1, ITIH5, HP, PTPRJ, ZNF230, CHRNA1, WDSUB1, TAS2R14, FBXO9, MFAP4, WDTC1, TNFRSF9, FBXW7, KLF16, DCAF1, HCFC2, INTS4, NTNG2, RETREG1, MROH1

Column: pcbi.1010761.s009.xlsx-Endo_GEMs-V4598
Genes (25): NDRG1, TIGIT, VPS18, ZBTB22, CYB5R1, CD27, PPP1R3D, TC2N, SYT15, CKB, CDK1, SSTR3, DSG3, CIITA, KRT19, PLOD2, MARF1, FCF1, LACTB, IGFBP4, PGAP3, FASTKD5, RFWD3, ADGRG5, DAGLB

Column: pcbi.1010761.s009.xlsx-Endo_GEMs-V4599
Genes (26): ZNF101, TMPRSS11A, MPP7, ZNF875, PTPRS, AKAP10, ARHGAP18, NRL, KIAA0513, DENND1B, HNRNPLL, AUTS2, LILRA2, CDKAL1, SFR1, IFIT2, SGK3, SIGLEC14, TRMO, KRI1, ICA1L, HARBI1, GLUL, ZNF12, ZNF549, CDC14A

Column: pcbi.1010761.s009.xlsx-Endo_GEMs-V4600
Genes (21): POU2AF1, METTL4, ZEB2, H2BC5, PIAS2, SLC23A2, PELI3, LILRB3, CTC1, ATG16L2, ZNF548, FBRSL1, CRACR2A, HFE, SH2D1B, PHTF2, RABL2A, FGR, ADAM19, POLL, ZNF502

Column: pcbi.1010761.s009.xlsx-Endo_GEMs-V4601
Genes (25): ABCB4, TFRC, EXD3, ZMAT3, EID3, TMEM204, NAGA, TMEM65, GPBAR1, CPEB2, GPR155, KPNA5, ZNF773, KLRD1, ZNF287, CCDC3, HBA2, FAM117A, GLIPR2, DNAH1, MOSPD2, EMILIN1, MAP2K6, GALNT7, ZDHHC1

Column: pcbi.1010761.s009.xlsx-Endo_GEMs-V4602
Genes (24): ZNF480, XRRA1, SH3YL1, EBLN2, FUT4, KLHL24, SEPSECS, AKAP5, TENT5A, APBB3, RFX5, CDH6, MXRA8, ARSB, LAMA3, CLMB, L3MBTL3, USP10, ZMIZ1, ARRDC4, MAN2B2, SYK, PLA2G6, TIAM1

Column: pcbi.1010761.s009.xlsx-Endo_GEMs-V4603
Genes (23): SUGCT, TLR6, GAS7, KMT2B, SBNO2, UBAP1L, TDRD7, CCL3L3, IRF8, WNT5A, FUOM, ZNF808, SCIMP, HCFC2, MZF1, SAXO6, BICD1, CSF1, SAMTOR, EPB41, NMB, PANK3, ELMOD3

Column: pcbi.1010761.s009.xlsx-Endo_GEMs-V4604
Genes (26): CEACAM5, RAB39B, DYRK1B, PITPNC1, ALDH3A1, NMB, PI3, RAB30, NBAS, POLRMT, ERP27, PEX26, CREBBP, LGMN, ARHGEF40, ANKRD13A, NAAA, COL12A1, LTB4R, COMP, ZNF585A, ZNF786, GPATCH1, MOB1B, MPZL2, IFIT1

Column: pcbi.1010761.s009.xlsx-Endo_GEMs-V4605
Genes (26): TNRC18, ZNF12, C3AR1, ZNF507, ZNF256, PRKX, DBT, PCED1B, PURB, SAA2, C2CD2L, ANTXR2, ZNF561, ACE, IQCN, CCNYL1, CCDC102B, GNLY, EMCN, FBXL20, PCID2, PATJ, SMIM8, KMT2D, LRRC28, TSC2

Column: pcbi.1010761.s009.xlsx-Endo_GEMs-V4606
Genes (21): BKGD, TNFRSF1B, FCER1A, WHAMM, AGAP4, HBA2, NXPE3, MT1F, FHL1, RAP1GAP2, SMAGP, DHX30, FOXN2, LYSMD3, CUL9, ANKRD37, RANBP6, MPZL3, NAMPT, ING1, GAB1

Column: pcbi.1010761.s009.xlsx-Endo_GEMs-V4607
Genes (26): MED23, MYSM1, WDTC1, BOD1L1, ZKSCAN2, CEP78, CATSPER1, TULP4, SMIM1, SMPDL3A, HSPH1, C1orf162, LMTK2, HOMER1, KLHL12, CAPRIN2, PPP1R3F, THY1, TMED5, RABL2A, RCBTB1, AHNAK2, LIG4, CD7, LYST, RAB5B

Column: pcbi.1010761.s009.xlsx-Endo_GEMs-V4608
Genes (20): CDA, ZNF148, ABHD13, RNF41, P4HTM, GPNMB, RLN2, SLC15A4, TRIM52, UBXN7, PHC1, KIDINS220, PTCH1, ZNF8, MBD3, EHF, GOLGA8B, KBTBD11, SNAPC4, MAP3K5

Column: pcbi.1010761.s009.xlsx-Endo_GEMs-V4609
Genes (24): MSMP, TTL, TBC1D19, ZNF708, ADNP, SHROOM1, F8A3, MBTD1, CXCL9, PDE9A, BCOR, CLNK, MXI1, ZNF184, PTGDR, FCMR, FBXO44, MINDY1, GNGT2, ITCH, TMTC1, TBC1D5, VPS39, CHRNB1

Column: pcbi.1010761.s009.xlsx-Endo_GEMs-V4610
Genes (21): EPHX2, KPNA5, MAD2L1, KBTBD3, ZFAT, PPP3CB, IL4I1, MUC4, PHF8, ZNF382, HERC3, ZBTB22, SRD5A3, RXRA, VAMP4, LGMN, TMEM131, NEXN, RHBDD1, LYAR, MSRB1

Column: pcbi.1010761.s009.xlsx-Endo_GEMs-V4611
Genes (25): ZDHHC18, ATP2B4, HSPH1, IL1R2, DSE, ANPEP, ZNF275, XPO1, CENPM, ABI3BP, ANKRD49, DGKA, SELL, CKS2, TXNDC16, ADAMTS4, RETREG1, ZNF441, TIPE2, TPCN1, NUDT19, TNFSF13B, TRUB1, SEC16A, SUPT3H

Column: pcbi.1010761.s009.xlsx-Endo_GEMs-V4612
Genes (24): ADPRM, FAM8A1, AMMECR1, USP51, CMTM4, PDK3, EXOC1, FXYD1, POU2F2, KAT7, ZNF217, KBTBD7, IQCB1, LCN2, NAA16, TENT4A, TCFL5, ASCL2, TNNC1, LAYN, CDKN1C, MT1G, AKT2, PRR14L

Column: pcbi.1010761.s009.xlsx-Endo_GEMs-V4613
Genes (27): HYAL2, ZNF121, IL3RA, PASK, STXBP2, USP49, CCNY, CLCN5, CYBRD1, FAM13B, RSKR, RHBDF2, SELP, SULT1A3, RECK, FAM13A, ZNF28, NT5C3A, DOCK11, TSHZ3, ARHGEF9, RDH13, HMG20A, CUL2, ANKS1B, HTT, KLRD1

Column: pcbi.1010761.s009.xlsx-Endo_GEMs-V4614
Genes (27): S100B, PAGE2, ZFR, ARHGEF26, SCAMP1, DHX57, SCX, AKAP11, LETM2, RFX3, PI4KB, MMP7, CLSTN1, DIPK2A, SEMA6B, SETD6, FLVCR2, SEL1L3, N4BP1, GRAMD1B, PER1, ISG15, N4BP2, ZAP70, MAD2L1, CLEC11A, DIAPH2

Column: pcbi.1010761.s009.xlsx-Endo_GEMs-V4615
Genes (23): SYNGR1, GSAP, STAC3, ZNF577, TLE4, TMPRSS6, IRF9, ZNF605, MS4A6A, ZHX3, BCKDHA, ZNF200, MANBA, HSD11B1, KLHL24, KAT2B, YTHDF3, KDM6A, LRRC2, ZNF384, TLR6, RARRES2, TBCCD1

Column: pcbi.1010761.s009.xlsx-Endo_GEMs-V4616
Genes (26): PIK3R3, TRIM14, RRAGD, CCL13, ACSF3, EPC2, LYVE1, MCM3AP, TTC22, APBB1, AUTS2, TRIM21, OGG1, PI16, CEP350, ATOSA, CPE, ITM2A, CCDC3, SAMD4A, FBLN5, FAM162B, GMFB, PPP3R1, MROH1, USP53

Column: pcbi.1010761.s009.xlsx-Endo_GEMs-V4617
Genes (21): ST3GAL2, SHISA2, USP32, STEAP2, CRADD, PSPC1, LAMP5, ZNF225, VPS11, AP4S1, LTC4S, PLEKHM1, STARD4, NOD2, KLF9, PRKCA, SLC25A42, MPPE1, VPS52, ATXN7L3B, DTNBP1

Column: pcbi.1010761.s009.xlsx-Endo_GEMs-V4618
Genes (24): FAABTP, PRDM1, SETDB1, NADSYN1, ZNF304, TRIM52, FGD3, ZNF765, NPPC, NAPEPLD, RPL3, ZNF276, PTPRE, KCNN4, NPC1, XYLT2, GUCY1A1, HFE, ZNF493, FGFBP3, TMEM229B, AKR1C3, COL10A1, KIAA1328

Column: pcbi.1010761.s009.xlsx-Endo_GEMs-V4619
Genes (22): PCNA, PARP4, ZNF234, FUT8, INPP4B, ZNF862, AMN1, ANXA1, NSUN3, OGFRL1, TMEM260, ITPRIPL1, SMAD7, KLF5, PTPRG, BAMBI, LTBP4, NHSL2, DYNC2I1, ZNF75A, SAMD9, ARHGEF3

Column: pcbi.1010761.s009.xlsx-Endo_GEMs-V4620
Genes (25): ESF1, SMARCC2, C21orf91, ZFX, DNAAF1, MRPL53, DNAH1, KANSL1L, GCLM, RUFY1, CCDC7, XKR8, DUSP6, ZNF514, MAML1, TRABD2A, SOCS1, CNOT11, FGL2, IRAK3, CLEC5A, CD80, TSHZ1, ZNF540, SEMA4F

Column: pcbi.1010761.s009.xlsx-Endo_GEMs-V4621
Genes (21): XPNPEP3, C1QTNF3, TATDN2, OLFML2B, AXIN1, SULT1A3, AGTPBP1, ETV3, ZNF383, GALK2, WNT2, C2CD2L, CD24, MRPL38, MYLIP, DAGLB, STRN4, DISC1, PAFAH2, CCDC159, CCDC91

Column: pcbi.1010761.s009.xlsx-Endo_GEMs-V4622
Genes (27): P4HTM, PTTG1, KCTD21, SLC6A6, STK26, ABCC1, TXNDC16, ZNF329, MCOLN2, CCNYL1, WDSUB1, KLK10, SLC14A1, ZNF600, SLC16A13, MMP19, ADNP2, CEP192, UBR5, CLEC2D, ZNF426, GABARAPL1, SLCO2A1, ARHGEF11, SLC39A10, DIAPH2, STC1

Column: pcbi.1010761.s009.xlsx-Endo_GEMs-V4623
Genes (24): PLVAP, MYO15B, CXCL17, FAR1, ACOT4, TRIM25, ZC3H4, GAS7, CCDC146, YOD1, ZNF217, EHF, PCIF1, DGCR6, EDEM3, CKB, SLC8A1, ANKRD35, NBPF19, PDE9A, RHBDF2, ZCCHC3, ZNF8, TLR2

Column: pcbi.1010761.s009.xlsx-Endo_GEMs-V4624
Genes (24): S100A16, TMEM181, NUP43, TBL1X, SORL1, RMND5A, EPCAM, CAPRIN2, USP36, HAL, PTGS1, VMO1, MARCKS, ZNF500, FAAP100, EGLN1, CASP10, ZNF830, CYB5R5, CLDN11, ZNF792, TACSTD2, ZNF549, IL7R

Column: pcbi.1010761.s009.xlsx-Endo_GEMs-V4625
Genes (26): CNNM3, XPA, TESC, ZNRF2, ADAM12, ZNF445, GDF11, CD52, ZBTB21, VPS13D, SLAMF7, RIGI, NOD2, IL12RB1, CHML, ACP5, NCOA4, TMOD2, CDH11, APOD, C1QB, NBPF11, CPEB2, SOD3, CD1C, ARHGEF11

Column: pcbi.1010761.s009.xlsx-Endo_GEMs-V4626
Genes (24): TPPP3, ZNF43, GNGT2, MYL5, UBE3D, NOCT, ZNF440, TNFAIP3, ZNF507, NCAM1, CD27, CD83, PPP1R10, TMEM120B, RIMKLB, EEIG1, ADAMTS4, GAN, SEMA7A, OVOL1, CRISPLD2, TIAM1, IQSEC1, DRAM1

Column: pcbi.1010761.s009.xlsx-Endo_GEMs-V4627
Genes (24): GPRASP1, FBXW8, MRPL1, ERMP1, CYB561D2, KDM2A, KANSL1, KDM5D, PDZD8, ZFP82, ABHD15, MEOX1, FAM174B, SAMD8, HTT, XPA, EPS8L1, CRTC1, SAMD3, KCNJ8, ST6GALNAC3, DNAH1, UNKL, MED14

Column: pcbi.1010761.s009.xlsx-Endo_GEMs-V4628
Genes (25): P2RX7, HNMT, ZNF507, ATAD2, EDEM3, COG5, NTHL1, OSTM1, SWT1, SLC30A4, PRH1, ZKSCAN2, ZNF347, RAD51D, KANSL1L, MED23, ZFP91, YBEY, ST8SIA1, EHF, TRANK1, LYL1, BEST1, CAMK1, LDLRAD4

Column: pcbi.1010761.s009.xlsx-Endo_GEMs-V4629
Genes (23): FAM13B, ARHGEF37, NPIPB4, GPR27, TRIM23, SPHK2, RAB33A, ZNF566, IGFBP6, ITPR2, ATAD2, SLC46A3, DENND6A, ZNF248, MCAM, NOTCH2, PGD, MDC1, LDLRAD4, ISLR, CD83, FBXO31, FIBIN

Column: pcbi.1010761.s009.xlsx-Endo_GEMs-V4630
Genes (24): VPS11, SGMS1, TRAPPC2, KMT5C, CISH, HSPA2, ZNF180, MPHOSPH9, GPALPP1, OPRL1, HUWE1, USP35, PHLDA2, IRF2BP2, DMXL2, PTX3, NOL9, YPEL4, GRAP2, ERAP1, NATD1, FAM13A, CTDSPL2, ZNF799

Column: pcbi.1010761.s009.xlsx-Endo_GEMs-V4631
Genes (24): PNPLA6, KBTBD2, APBB1, BEST1, PANK4, CCDC152, IL2RB, DNAJC13, BACH1, JMY, PCGF3, ZNF597, PAQR3, SECISBP2L, CCDC102B, PHF2, MAU2, SFI1, ZNF654, SH3BGRL2, RIGI, S100A14, SERPINB2, ZMYND11

Column: pcbi.1010761.s009.xlsx-Endo_GEMs-V4632
Genes (21): ANKRD49, GRAMD4, GADD45G, HELB, SORT1, LSM14B, SNX29, CBL, OSGIN2, SLC33A1, SPAST, DUSP2, ZNF586, ADRB2, MON2, S100A9, LEAP2, ZNF212, STK11, MYL11, LY6G5C

Column: pcbi.1010761.s009.xlsx-Endo_GEMs-V4633
Genes (23): UMAD1, CLASRP, BCL2, GADD45G, PGBD2, GPR155, HSP90AA1, KAT7, GPR68, ANKAR, GCNT4, ZCCHC2, RAB2B, BEX5, SPRR1B, FOXP3, FHIP2A, PIBF1, FZD10, SERPINI1, AURKB, TOX2, CCL3L3

Column: pcbi.1010761.s009.xlsx-Endo_GEMs-V4634
Genes (23): FBLN2, SLC39A9, EMILIN1, CXCL6, OSGEPL1, MGST2, DRAXIN, JAML, PHF2, SIRPG, FAM8A1, SCN1B, SYNE3, TCEANC2, DYNLT2, FZD10, LMNB1, MED13, KRT6B, ZFP30, VCPIP1, GPR137B, MAML2

Column: pcbi.1010761.s009.xlsx-Endo_GEMs-V4635
Genes (26): CLDN10, STX16, TMEM191B, CARNMT1, TAMALIN, HBEGF, S100P, HEXD, PRKAB2, CDK1, SGF29, L3MBTL4, DNASE1, RPAP2, ZNF628, RAB27A, C1orf174, ERMAP, LPIN2, NPIPA1, SOX9, TSHZ3, SC5D, ITGA10, ATG16L1, EMILIN1

Column: pcbi.1010761.s009.xlsx-Endo_GEMs-V4636
Genes (26): SAA1, SDR16C5, NIPAL3, PDK1, MAN1C1, MAPK14, ACP6, WASHC2C, KCTD18, TRAK2, SLC27A3, DENND5A, ZNF493, ANKRD49, ANGPT2, CATSPER2, ZNG1B, ZDHHC2, ZNF800, MUC4, PMAIP1, SLC17A5, METTL4, GPHRB, RASSF4, KBTBD8

Column: pcbi.1010761.s009.xlsx-Endo_GEMs-V4637
Genes (24): KLHL28, SERPINB3, IFITM1, TSPYL4, FXYD1, GIMAP6, IRF7, PGPEP1, TNFRSF10D, SLC16A7, CCDC57, DRAM1, LYNX1, MITF, CCL3, CD248, TRIM21, EAF1, SPATA13, ZFP30, IGSF6, KRT5, SF3A2, ELF3

Column: pcbi.1010761.s009.xlsx-Endo_GEMs-V4638
Genes (25): NCF4, LMNB1, XPO4, POFUT4, MEST, ARPIN, MEI1, NINJ2, SULT1C4, NEO1, CTDSPL2, RAB12, RELN, ZNF124, GJB2, MTSS1, RBMXL1, RPAP1, TOR4A, ADGRF1, ANKRD36, LMNA, U2AF1L4, ZCCHC18, KLK5

Column: pcbi.1010761.s009.xlsx-Endo_GEMs-V4639
Genes (28): APOOL, RFX7, B3GNT5, C1QA, LRBA, SIRAL2, VPS11, ITM2C, CDH11, DNAAF1, ATG16L1, LIM2, ATOSB, ACAA2, DSTYK, IFIT5, IKZF3, GKAP1, IFIT3, PHTF2, MGP, CEP295, PRMT2IP, FEM1C, TFE3, UGDH, DIABLO, ZNF644

Column: pcbi.1010761.s009.xlsx-Endo_GEMs-V4640
Genes (26): RNF216, GDF10, SEC16A, ORC4, SRGAP2B, KANSL2, ZNF76, RPRD1B, BCL2, ANTXR2, FANCA, MAN1C1, ANKRD49, FBN1, ZNF134, CD79A, DNAJA4, NXF1, ACBD4, ITCH, S100A4, STARD9, IRF8, SLFN13, ZNF675, DOK3

Column: pcbi.1010761.s009.xlsx-Endo_GEMs-V4641
Genes (29): RCBTB1, TMEM191B, GCHFR, CISH, GPR137B, SPRR2A, FOXK2, S100A7, FXYD3, STIM2, TNFRSF10A, ARRB1, SETDB1, IL36RN, FLT1, SLC36A4, PHF7, MMP13, MAP3K7CL, APOC1, JADE1, FIG4, PIEZO2, WIPF2, ZNF222, CENPV, EED, CKLF, SIGLEC10

Column: pcbi.1010761.s009.xlsx-Endo_GEMs-V4642
Genes (24): B4GALT5, NRP2, KLK11, PIGM, BNIP3L, NXPE3, CEMIP, CC2D1A, BBIP1, KANSL3, ZNF264, TTLL3, UBR3, ZNF563, DIABLO, ACAD8, ZNF502, ISG15, AURKB, GPR160, IGFL2, C3orf62, RABGEF1, NINJ2

Column: pcbi.1010761.s009.xlsx-Endo_GEMs-V4643
Genes (23): RFESD, LTBP4, CAMTA2, ZNF552, KLRD1, MMRN1, GSTM3, ZFP90, SPON2, FAM193A, ERO1A, RFFL, PRR4, SLC31A2, CAPN7, ALDH1A3, ZNF44, FZD10, THBS2, PLEKHG2, LRIG2, TENT4A, C1QC

Column: pcbi.1010761.s009.xlsx-Endo_GEMs-V4644
Genes (26): CYP2R1, TUBA1B, CAPRIN2, OBI1, FAS, SEMA3B, NBL1, TTL, BASP1, LRP2BP, AKTIP, PLA2G6, SIMC1, CLMB, DMKN, SAXO6, VCPIP1, C1S, EEIG1, GARIN2, ZNF324, NBPF10, PPP1R12B, MAFK, CRABP2, XPO4

Column: pcbi.1010761.s009.xlsx-Endo_GEMs-V4645
Genes (27): MYO1F, TRIM5, SLC16A11, RHOQ, HGS, NPL, GADD45G, MXD1, HCFC2, RINL, SLC25A42, HFE, RGS5, SLC4A8, TNKS, MCM9, PTX3, RBM15, RDH11, TADA2B, TBPL1, ZNF793, USP38, RARRES1, CREM, TOGARAM2, POLRMT

Column: pcbi.1010761.s009.xlsx-Endo_GEMs-V4646
Genes (23): PLIN2, DOP1B, ZNF124, PPM1A, JARID2, GRIPAP1, IL2RA, KDM3A, SF3B3, SCPEP1, FBXO48, KIAA0930, GCLC, NAP1L3, CRYAB, APBA2, ITM2C, ORMDL3, PHLDA2, PITPNC1, ALPK1, TMEM100, MKI67

Column: pcbi.1010761.s009.xlsx-Endo_GEMs-V4647
Genes (23): SIRPA, CLEC16A, NR4A2, C16orf54, TNFRSF4, P2RY8, PERP, ZNF703, HS3ST1, CCR4, ZNF331, HLX, LST1, CCDC32, BBS9, SH3BP2, IFIT1, ARPIN, CMKLR1, TBC1D9, ZNF845, PPP6R1, TNKS2

Column: pcbi.1010761.s009.xlsx-Endo_GEMs-V4648
Genes (23): CDK11B, ADGRG3, ZNF548, PYGL, THAP6, ARRDC2, VAMP1, ZNF398, TRIB3, SLC7A5, HIPK3, MICA, ZNF780A, FAM193A, SEMA7A, PAQR8, DHRS3, ZNF626, GMEB2, EHMT1, LRRK2, CC2D1A, DSE

Column: pcbi.1010761.s009.xlsx-Endo_GEMs-V4649
Genes (25): CDC14A, PTX3, PTAFR, AP3S2, MALT1, ALS2, SIK3, R3HDM1, TRMT2B, EGR2, MAP4K2, ARHGAP25, SMAD3, MRPL38, CCDC30, PIK3CA, LRRC15, RMND5A, NEK5, CYB5D2, TNFAIP3, HERC5, PRCP, LYVE1, LRIG1

Column: pcbi.1010761.s009.xlsx-Endo_GEMs-V4650
Genes (25): SRD5A3, TCEANC, RNF170, SLC16A7, CD302, CEP162, REC8, TIGD7, RPS27, SETD1B, BTG1, AGO4, NPW, TSPAN5, CBLB, TSPAN13, OPN3, SLC7A7, CD38, SOS1, SAMD9, ZNF212, EZH1, GRN, TF

Column: pcbi.1010761.s009.xlsx-Endo_GEMs-V4651
Genes (25): IL33, NR5A2, DOCK5, VPS52, SLC2A11, CYGB, POU5F2, NLRP12, SLC7A6OS, VPS54, SLC17A5, USP21, ARSG, DENND4B, EID2B, FBXO44, PLCL2, HIPK2, ZBTB37, FAM117B, SLC25A45, ZBTB2, TFRC, CCDC30, ZNF799

Column: pcbi.1010761.s009.xlsx-Endo_GEMs-V4652
Genes (26): SVIL, TYMP, FBXW4, EXOC3, TRMT10B, FHL1, PHF7, RIT1, ZNF107, POFUT4, TNFRSF10D, LMTK3, JHY, MSI2, SETD7, BRWD3, PDE3B, HSF4, BCO2, TCTA, MYC, PRKCA, SLC2A4RG, PBX4, RBM34, DRC12

Column: pcbi.1010761.s009.xlsx-Endo_GEMs-V4653
Genes (25): NAP1L2, B3GNT7, LIMK1, XRRA1, TNFRSF18, C17orf67, DUOX2, MID1IP1, CLIC3, YPEL2, COL8A1, RNF144B, MATN3, INHBA, SUGCT, PDCD1, ZNF778, CCDC9, SLC2A11, FEM1C, SEMA3C, ARHGAP25, ZBTB1, KLF5, ZNF646

Column: pcbi.1010761.s009.xlsx-Endo_GEMs-V4654
Genes (23): ETV2, LDLRAP1, NR2C2, NT5C3A, LMO7, ADA2, CEP250, MED1, ZNF527, F8A3, GALNT6, RAB20, HELZ, DNAH1, STK38, TOR1AIP2, PLXDC2, MAP3K12, CES4A, IDO1, RBM12, DSE, CDC42EP3

Column: pcbi.1010761.s009.xlsx-Endo_GEMs-V4655
Genes (23): PECAM1, ZNF14, CD79A, ZNF430, PNPLA6, ZNF605, STRADA, LZTR1, NAA16, ZNF597, SPRR2D, BRD1, KDM5C, MYH11, THAP2, AKR1C1, MIB1, TRAFD1, ZNF561, TMEM209, IFITM1, PEX39, ESM1

Column: pcbi.1010761.s009.xlsx-Endo_GEMs-V4656
Genes (23): MEMO1, SP1, MYCT1, NPIPB5, POLG2, TREM2, CHCHD6, PATZ1, R3HCC1L, TRMT1, RASSF4, SPMIP8, BTN3A3, MAP4K2, KDM3A, CMPK2, POLR3E, ATXN7L1, PFKFB3, MTERF1, SLC25A30, CYYR1, KCNN4

Column: pcbi.1010761.s009.xlsx-Endo_GEMs-V4657
Genes (24): FCF1, ZNF426, TENT5C, MROH1, PIGM, C11orf21, TIAM1, DDX3Y, GDAP2, ADGRG5, PDZK1IP1, LRRC58, SYNPO2, NTHL1, IFI30, PRRT2, KBTBD3, OSBPL11, ZNF248, KBTBD7, NBR1, TAGLN, ZNF740, PPIP5K2

Column: pcbi.1010761.s009.xlsx-Endo_GEMs-V4658
Genes (23): SAA1, ZNF641, UFL1, PPM1N, ZNF628, ZBTB39, NCF4, ZNF273, RAB33A, EIF5A2, ZNF319, SAMSN1, ZDHHC7, SLF2, NR5A2, CPPED1, CCRL2, MSR1, BCO2, PELI3, SYTL2, DOK3, ACP6

Column: pcbi.1010761.s009.xlsx-Endo_GEMs-V4659
Genes (22): TFCP2, SMPDL3A, MANBA, ZNF585A, ZNF559, AMZ1, INAFM1, SAMD4A, KLHL3, TRANK1, EMILIN2, LRP1, GPR18, METTL15, C5orf22, CMTM4, ZNF347, MIEF1, NEK4, C19orf33, ADGRG1, LASP1NB

Column: pcbi.1010761.s009.xlsx-Endo_GEMs-V4660
Genes (24): SP1, TNC, ARSD, PHKA2, SUGCT, TCF20, VIPR1, PLPP3, SH2D3A, CD4, PDPN, SYMPK, ZNF688, ITM2C, RBL1, VAMP1, KLF9, KLHDC1, ZNF281, KRT14, PTPN9, ABHD15, CCDC136, ADM5

Column: pcbi.1010761.s009.xlsx-Endo_GEMs-V4661
Genes (23): C11orf71, CSF3, LY6D, RAB33A, FCRLB, ZNF222, XPNPEP3, GCA, CTBS, CDK1, ALDH5A1, SERPINH1, MTMR11, PACS1, RABEP2, BRPF3, ZC3H12A, CEACAM1, LPIN2, FAM221A, FBXO33, SLFN13, RRM2B

Column: pcbi.1010761.s009.xlsx-Endo_GEMs-V4662
Genes (23): SLC7A11, TRIP12, RBM45, ST6GALNAC3, PGBD4, USP35, DIRAS3, H2AC8, LTO1, RBM47, ZNF668, COL1A1, CEACAM1, RFXAP, MCEMP1, ZNF736, DIPK2A, ZNF273, PKHD1L1, BASP1, POLR1F, ZNF605, ZNF687
